Source: Rummagene, which extracts columns of genes from supplementary tables. Genes are given as human symbols even where the study used another organism, and not in the table's order.

Genes (8): IRF1, TBK1, IFIH1, TLR4, IRF7, TLR3, MAVS, RIGI
Column: mmc1.xlsx-Sheet1-Table_S1_The_Sequences_of_siRNA

Genes (12): TLR3, IRF1, TBK1, RIGI, IL2, IL23A, CXCL8, IFIH1, IL10, TLR4, IRF7, MAVS
Column: mmc2.xlsx-Sheet1-Table_S2_The_primers_of_qPCR

Paper: PMC12639309
